Paper: PMC10603079
Source: Rummagene, which extracts columns of genes from supplementary tables. Genes are given as human symbols even where the study used another organism, and not in the table's order.

Column: 41598_2023_44892_MOESM1_ESM.docx-2-Gene
Caption: Supplementary Information
Genes (24): ABCA1, AOAH, CCND3, CYP1B1, DNAJC15, ETS2, FGR, GCH1, GPD1, GSTK1, HCFC2, HOXA10, HYAL2, LSM3, LY96, MICALL2, MTHFR, MTMR9, NR4A2, PACS2, PDE8A, RAB22A, TBR1, ZFR
